Paper: PMC8027762 (part 1 of 2)
Source: Rummagene, which extracts columns of genes from supplementary tables. Genes are given as human symbols even where the study used another organism, and not in the table's order.

Column: Supplementary_Data2.xlsx-Shared_DEGs_in_different_times-The_list_of_shared_DEGs_in_CVSMCs; Supplementary_Data2.xlsx-Shared_DEGS_expression-Unnamed_1; Supplementary_Data2.xlsx-Shared_DEGS_expression-Unnamed_7; Supplementary_Data2.xlsx-Shared_DEGS_expression-Unnamed_13; Supplementary_Data2.xlsx-Shared_DEGS_expression-Unnamed_19
Caption: all time-points, including 147 upregulated and 185 downregulated genes (Fig. 1A, Tables SI and **SII**)  The list of shared DEGs in CVSMCs
Genes (317): CEP55 ADM GABBR2 PFKP CYP1B1 STAT2 NT5E CDCP1 SGCG COL4A1 CTSK SLC7A1 SPC25 IFITM3 ACTA2 CXCL1 C1QTNF5 PPIC FOXD1 GK CKS1B AOX1 BEX1 BDNF LPXN CENPF TACC3 PLK4 AURKB IL1B MMP1 DLGAP5 MCM7 TEX2 COL8A1 PRSS3 ANXA10 MTSS1 CSTF3 CIRBP DUSP23 MT1M THBS1 LUM COL13A1 INMT CD34 AURKA NDC80 PIMREG CBS PLEK2 UBE2C UBE2T ANLN BIRC5 DEPP1 TCEAL3 STMN1 ECM2 QPRT SRPX2 CDCA3 SPC24 RAD51AP1 ALDH1A3 DKK3 DEPTOR HMMR RPS29 PRSS23 TMEM119 SEC14L1 CENPM PRC1 ARHGDIB TRIP13 COX7A1 IL33 PLIN2 SNAI2 DEPDC1 IL13RA2 ODC1 APOD GCHFR DDIT4 NUDT1 POC1A CRYAB NCEH1 PLSCR4 KPNA2 PLAU CLIC3 MCM5 CD14 TYMS H2AZ1 SEMA3A MMP16 LXN CFH CYP2S1 PHLDA1 NRIP3 KRT7 FBXO5 MCM3 DCN ZWINT KIF2C HMGN2 FHL1 TUBB3 CCNB2 ADARB1 RAB11FIP1 SH3KBP1 TSC22D3 ALPK2 ITGA2 SUSD2 H4C3 ANKRD1 CXCL6 BDKRB1 CDK1 CKAP2L PDGFRB RFC4 TK1 ZBTB16 COL22A1 RPS6KA2 RASL11B PROS1 NEK2 SVEP1 KIF23 ADRA1B NKD2 KIF11 PBK OPTN CCNA2 VGLL3 LRIG1 HPS5 SLC14A1 E2F7 LMNB2 MAOA MGARP CHSY1 IRS2 H2BC12 CEBPB BMP2 PAPPA ECT2 RAMP1 SEPTIN11 GLRX PLCXD3 ID2 TRMT5 CRISPLD2 CTHRC1 SOST GSN MYL9 IGFBP5 MAD2L1 FBXO32 PCNA CENPK PTTG1 DDX10 BUB1 CDC45 MCM2 FST GAS6 CDC20 OIP5 FOSL1 LMCD1 CD44 GSTM2 FBLN1 TFPI2 FOXM1 CYBRD1 PDGFD MGST1 MELK EPAS1 NUPR1 GRB14 TXNIP CDCA7 PRRX2 ERRFI1 GINS2 OLFML3 ELL2 SORT1 FNDC1 CDCA5 TCEAL4 HEBP1 LMO2 NTM GPNMB DIRAS3 TAGLN BTG3 CREB3L2 PTN MGP SMS CDCA8 CXCL8 PGM1 HS3ST3A1 SKA1 DNAJC9 ZNF106 C1orf198 HSPB2 APCDD1L NEO1 CROT LMO3 HACD1 MCM10 RGCC MID1 FBLN5 LAMA2 KIF20A FSTL3 GAS1 STIL TM4SF1 CDH6 HSPB6 GCNT1 GLS KIF20B NPTX1 NPTX2 CENPN TMT1A CCN4 MXD4 PTGDS CCNF MMP23B DCBLD2 HMGB2 PPP1R14A TGFBI ASPM RRM1 CKAP2 HEY2 PALLD LIMS2 IFI44L S100A4 SLC7A11 PDE7B FEN1 CDCA4 DDAH1 GSTT1 PDE1A NUSAP1 TTK HJURP PPP1R15A FKBP5 CCNB1 RACGAP1 PRDM8 COXFA4L2 PRUNE2 HMGA1 UHRF1 PAQR4 RNASEH2A SH3BGRL MCM6 ALCAM ADH1A PCLAF FOXO1 CCL2 PLAAT4 ASS1 GALNT12 NCAPG AKR1C3 CITED2 TPX2 OXTR HSD11B1 SLC40A1 CD55 ADGRG1 CDKN3 MT1X PODXL TOP2A EXOSC9

Column: Supplementary_Data4.xlsx-Shared_DEGs_in_different_times-The_list_of_shared_DEGs_in_Cos; Supplementary_Data4.xlsx-Shared_DEGs_expression-Unnamed_1; Supplementary_Data4.xlsx-Shared_DEGs_expression-Unnamed_7; Supplementary_Data4.xlsx-Shared_DEGs_expression-Unnamed_13; Supplementary_Data4.xlsx-Shared_DEGs_expression-Unnamed_19
Caption: of which 120 DEGs were common to all time-points (Fig. 1B, Tables SIII and **SIV**)  The list of DEGs in COs from different times
Genes (120): ASNS COL8A1 NR2F1 PLAUR GCHFR MARCKSL1 PTN FRMD6 GPR68 PRKCA EPS8 CXCL12 DCN PPP1R14A ARL6IP5 SPHK1 NGF TCEAL4 OMD RGMB FZD4 CD44 TSPAN18 LHFPL6 AOX1 PHGDH TMEM200A SORBS2 GAS6 CSRNP1 CD24 ZBTB16 RGCC LPXN LEPR VEGFC ADAMTS1 NRG1 TSC22D3 LEP DPYSL3 IL6 LDB2 ADRA1B DUSP23 ID2 PSAT1 OLFML2A NEXN IER3 SHISA2 PLAT KRT34 ALDH1A3 PDGFD HPS5 FKBP5 IRS2 CERS6 FOXO1 ABCA8 ANGPT1 ITGA10 COX7A1 PTGER2 HSPB1 MAOA GAS1 CHST7 ADH1A TUBB3 APOD PHLDA1 HAS2 SVEP1 IMPA2 FNDC1 DDIT4 EFHD1 CRABP2 EXT1 CIDEC IGFBP2 ADM CRYAB CEBPD FOXQ1 FBN2 NIBAN1 COL11A1 RGS4 MT1X SLC7A5 CAMK2N1 MALL MT1M ENDOD1 APCDD1L GREM1 CPA4 FOXD1 KRT19 FRZB TCEAL3 ALPK2 LMCD1 ADARB1 PPARG FLG TMTC1 FBLN5 CLDN11 DCLK1 PODXL C11orf87 HBEGF SORT1 TRNP1 ABL1 OPN3

Column: Supplementary_Data13.xlsx-Sheet1-Unnamed_1
Caption: 27 miRNAs-target DEG pairs, such as FOXO1-hsa-miR-145, SNAI2-hsa-miR-221/222, SNAI2-hsa-miR-200a and SNAI2-hsa-mir-145 (Fig. 9B and **Table SXIII**)  List of DETF- miRNA-target regulatory pairs
Genes (24): STAT2 CTSK CRISPLD2 THBS1 GLS CREB3L2 ALCAM TGFBI IGFBP5 LUM PAPPA PBK DEPTOR CROT PPIC SLC40A1 CHSY1 KIF23 CYBRD1 CENPN SLC14A1 CYP2S1 TEX2 CYP1B1

Column: Supplementary_Data3.xlsx-2VS0-adj_P_value_0_05-_logFC_1-The_list_of_DEGS_in_COs_cultured_for_2_days_with_calcified_medium
Caption: to normal osteoblasts, of which 120 DEGs were common to all time-points (Fig. 1B, **Tables SIII**)  The list of DEGS in COs cultured for 25 days with calcified medium
Genes (205): CIDEC COL6A2 COL8A1 EPS8 ZBTB16 CPA4 PCK2 COX7A1 DCLK1 ALDH1A3 NGF CERS6 TCEAL4 SMYD3 ANKRD1 ZMIZ1 PLAU EGR1 IGFBP2 GCHFR EXT1 BMP6 KCNMA1 H1-2 IRS2 ACTA2 RAB27B VEGFC SVEP1 TSC22D3 EFHD1 HEG1 SPHK1 DUSP5 PPARG TNC KCNK6 P4HA2 SERTAD2 CEBPD LHFPL6 NIBAN1 GPR68 RAB11FIP1 CALB2 LEPR FLG HSPB1 FOXD1 ADAMTS1 C11orf96 PHLDA1 ADH1A ALPK2 PLAT ARL6IP5 MT1E PRKCA NPAS1 HAS2 DDAH1 PTGER2 IL6 DUSP1 FBN2 VSIR CA12 EXOG NECTIN3 GJA1 ITGA5 RGS4 IMPA2 FKBP5 MT1X BHLHE40 ADM SQSTM1 LDB2 ABI3BP NPR3 RGCC CLDN11 FZD4 MAFB HPS5 TCEAL3 PTN RGMB FNDC1 TMEM200A ENC1 ESM1 LMCD1 NMB LMO4 INSIG1 ARHGAP22 CSRNP1 APCDD1L MALL ANXA2 IGFBP3 TENM3 PYGB GDF15 JUN SSB NR2F1 GAS6 TSKU ANGPTL4 NEXN KRT34 MAOA LEP PITHD1 FOXQ1 CXCL12 ADARB1 GASK1B OLFML2A KCTD20 PSAT1 CRYAB HMOX1 CBLB TRNP1 TUBB3 MT1G CRABP2 NRG1 GAS1 OMD H2AJ FST UGP2 OPN3 PDGFD TM4SF1 ABL1 GLS MT1M C11orf87 PLAUR DUSP23 MARCKSL1 ENPP2 ENDOD1 DSTN FBLN5 ADRA1B ASNS SORBS2 TSPAN18 ID2 SORT1 KRTAP1-5 ANGPT1 FRMD6 EFNB2 THBS2 COL11A1 TENT5B PODXL COL5A1 CCL2 USP53 FRZB C1orf198 DCN CAMK2N1 FOXO1 PHGDH SLC7A5 MT1A SRGN IER3 KRT19 PRNP CD24 SHISA2 DPYSL3 APOD ELL2 AOX1 APOE NTM NFKBIA SGK1 ABCA8 ITGA10 DDIT4 CD44 CHST7 IGFBP5 COL6A1 PPP1R14A LPXN CKB GREM1 RHOB TMTC1 HBEGF CTSL

Column: Supplementary_Data3.xlsx-8VS0-adj_P_valu_0_05-_logFC_1-The_list_of_DEGS_in_COs_cultured_for_8_days_with_calcified_medium
Caption: to normal osteoblasts, of which 120 DEGs were common to all time-points (Fig. 1B, **Tables SIII**)  The list of DEGS in COs cultured for 25 days with calcified medium
Genes (438): SORBS2 PHGDH FBXO32 UGCG RPS6KA2 RANBP1 ANGPT1 RENBP IFITM1 RRAS FOXD1 GPER1 FLG TPP1 LEPR SH3BGRL CPQ ANKRD35 MMP7 RGMB TIPE3 TOMM40 MTSS1 PIK3R1 NFKBIA RFTN2 PTN DNAJC9 LPIN1 SPRY1 PTGDS FLNB FADS1 DCN SLC35F5 HAS2 EXT1 WNT5A SLC26A6 TUBA3D TYMS TRNP1 FNDC1 NREP RAB31 IRS2 TMEM158 ASPM TMT1A ZMAT3 PPP1R3C TBCK SUSD2 PCDH18 GPC4 ZFP36 PLAC9 CENPM PC DSE HBEGF EBNA1BP2 SPHK1 RPS7 TENT5B EGR1 STAT4 DEPP1 PPARG SAC3D1 PLXNB1 NNMT EPS8 SLC44A2 H2AC6 KRT34 STAT5A FMO3 AFAP1L1 KCNK2 H4C3 PPP1R14B MAP1LC3A DCBLD2 DHCR24 RAP1GAP SOD2 FIGNL1 SYNCRIP LHFPL6 RGS2 MOXD1 SDCBP NIBAN1 NMB SORT1 TUBA1C FBLN1 RAP2A COMP GADD45B SLC7A5 PODXL DUSP23 GPNMB FBLN5 NINJ2 FZD4 TEX2 HNRNPA2B1 GPD1L CFH MXD4 GGT5 CHST7 CAMK2N1 CLDN11 MFGE8 ZBTB16 CRABP2 RCAN1 PDXK ZCCHC24 DRAP1 HPS5 CMTM8 IGFBP5 LSS NTM F2R FTSJ1 GPX3 H2AZ1 MME TRMT5 MT1M MT1X GLIPR1 SCRG1 LMCD1 MCM4 CD14 COL8A1 STK38 NRG1 FHL2 ITIH3 COX7A1 ARL6IP5 RPL29 PNP RECK PTGER4 SLC25A23 CD24 ANG FST MT1E TUBB3 DPYSL3 NUSAP1 ENDOD1 RGCC TMTC1 CALB2 TRIP13 FBXO5 PPP1R14A EFNB2 TMEM119 TNS3 RPS24 PLSCR4 OLFML2B CCNA2 SEL1L3 PON2 AURKA STAT1 IER3 PDGFRB SHISA2 CRYAB H2AJ FOXO1 ID2 HOPX NUPR1 PRKD1 MCM3 ALDH1A3 C1QBP CDCA5 APOD PCLAF ABL1 SLC44A1 CLIP3 DHCR7 COL7A1 MARCKSL1 LDB2 ARRDC2 DCLK1 TSC22D3 VGLL3 CHLSN PDCD4 NR2F1 FLNC ENC1 PTTG1 AOX1 FABP5 SAT1 SLC1A5 OSBPL10 PLAT GAS6 LAMP2 TMEM204 DDIT4 TOP2A ADCY3 WASF3 CFD GABBR2 ACSS2 QPRT CFLAR ITGA10 IL7R ISM1 LEP SLC40A1 GNPDA1 HSPB1 CTSK OLFML3 FKBP5 FRZB MAD2L1 APCDD1L CDC45 TMEM140 FCGRT NCEH1 GK5 GPR68 AHNAK2 CPA4 ADARB1 NGF ADH1A TCEAL4 PTPRM IL6 COL12A1 TK1 RASD1 TUBB4B TGFBR3 MDK ASNS CCDC68 CARD10 CERS6 BDNF PDE1A FASN CIDEC MYO1D HMGN2 COL11A1 PTGER2 STAT2 PIMREG TMBIM1 GAS1 CTHRC1 MGP SVEP1 CKS1B IGF2 LPXN RGMA VEGFC TIMP4 PDGFD C5AR1 C1QTNF5 SCD HAPLN1 MIOS MAP2K2 SMYD3 IFNGR1 PROS1 SUGCT NEXN MCM7 GSN STON1 LOX CIRBP ALDH6A1 UHRF1 PLAUR JUN HJURP DDX39A NEDD9 FBN2 LEPROT PFKP RAB11FIP1 CYBRD1 ADH1B SMPDL3A MAN1C1 GPM6B PDGFRL CENPW EFHD1 ECM2 SLC7A1 MFAP4 SAA1 KRT19 PHLDA1 PRKCA ODC1 TSPAN18 IGFBP2 SLC46A3 ALPL CDC20 PRC1 BDKRB1 KCNT2 SRSF2 CCL13 OSBPL5 ADM UBE2C CSRNP1 GLS ADGRG1 NTN4 MALL RCBTB2 RHOBTB3 ABCA6 FOXN3 ACSL1 TUBA1A PSAT1 SMS ZNF106 SREBF1 AURKB PODN FOXO3 SH3D19 CXCL12 TGFBI LTBR FOXQ1 S100A13 CDCA3 SERPINF1 OPN3 IMPDH2 OLFML2A GREM1 RGS4 ST6GAL1 PLAAT3 ITGA1 ITGA5 FBLN2 WDR19 TYMP SRPX EIF4A2 GINS2 TMEM200A CD44 TCEAL3 TM4SF1 HSD11B1 WARS1 APOB BCL6 IMPA2 ADRA1B RPS29 USP53 ANGPTL4 GBP2 NEK7 COL8A2 C11orf87 RAC2 ABCC3 SOX11 RNASE4 CCNB2 MAOA OPTN CORIN ABCA8 TNFRSF14 ELN ENPP2 FGFRL1 IGFBP3 H2BC12 SERPINE1 OMD CEBPD EVA1A TNC FEN1 C1orf198 GABARAPL1 TXNIP DKK1 TFPI GLMP GJA1 PIP ADAMTS1 ARHGEF6 E2F7 FRMD6 GCHFR ALPK2

Column: Supplementary_Data3.xlsx-12VS0-adj_P_valu_0_05-_logFC_1-The_list_of_DEGS_in_COs_cultured_for_12_days_with_calcified_medium
Caption: to normal osteoblasts, of which 120 DEGs were common to all time-points (Fig. 1B, **Tables SIII**)  The list of DEGS in COs cultured for 25 days with calcified medium
Genes (559): RGS4 IMPA2 CENPA PTTG1 SAA1 GABARAPL1 MAD2L1 PPP1R3C CIDEC CFD NUPR1 HMMR NFE2L2 HAPLN1 ZMYM6 RAB11FIP1 PDGFD ADH1B HMOX1 PRKD1 GREM1 CBLB PRELP SUSD2 EVA1A GALNT1 PDGFRB CLDN11 RAD51AP1 GADD45A SMPDL3A TUBB RRM1 PAICS AURKA DDIT4 TGFBI DKK1 RPL29 RENBP SACK1D H2AZ1 NTM ABCA6 FASN ADH1A STAT5A PHLDA1 CPA4 AXL SLC44A2 PTGER4 APOB ATP6V0E2 FOS CDC45 MALL TNS3 INSIG2 LDB2 MAOA SCD CCNA2 FOSL1 FNDC1 CDCA3 TMEM119 TNFAIP3 SELENBP1 IGFBP2 SDCBP COX7A1 BCL6 PSAT1 SLC40A1 SLC25A51 KLHL24 ST6GAL1 PCDH18 ALDH1A3 IER3 DDX39A TNFRSF12A BEX3 RPS6KA2 PTN PC NR2F1 RAP2A TMTC1 GBE1 ADAMTSL4 OAF CENPM CCDC34 FNBP1L COMP MT1X SLIT2 ADAMTS1 HSPB1 ISM1 LPIN1 ASPM ATAD3A SERPINA3 DRAP1 PCLAF RABGAP1 TXNIP LAMA2 ENDOD1 NGF CYB5A VEGFC LRP10 E2F7 TMEM100 NUDT1 S100A13 IGFBP6 KRT34 TUBA3D HSD11B1 CDCA8 SLC6A11 ITGA1 AFAP1L1 PPP1R14A LEP PDGFRL ARHGDIB H1-2 CLEC3B RASD1 EWSR1 ASNS MDK SPC24 KIF2C ANGPTL5 SNRPB C11orf87 RASA1 ACSS2 BDKRB1 TOP2A ARL6IP5 DUSP23 FLNC GPX4 CFH SREBF1 GSN RANBP3L SHISA2 CCDC3 RPS24 SLC35F5 ADCY3 FRMD6 RPS7 IFITM2 MT1M EFHD2 MYO1D EIF4A2 H2AC6 ALDH6A1 DHCR24 UHRF1 SOD2 PDE1A TIMP4 PRELID1 IL6 FGF7 FABP5 OLFML3 CCN5 TUBB3 MCM2 C1QTNF5 STMN2 PIP CAMK2N1 HBEGF MANF PROS1 HOPX LOX RAP1GAP RHOBTB3 C1RL JAM2 GAS6 TMEM158 ALDOC CCL13 DLGAP5 HNMT ZWINT LSM5 EFNB2 GCHFR IFITM1 ABCC3 ADM RCAN1 PIK3R1 PPP1R14B TUBA1C CD44 MAN1C1 ADAM19 STAT4 HMGA1 DPT GPX3 APOD TRNP1 CKAP2L UGCG RAB31 GPM6B CRABP2 POSTN OSBPL10 ECM2 MTSS1 SAC3D1 SPHK1 GPC4 FIGNL1 CENPN NRG1 ELN CENPF C5 FZD4 PLAAT3 FAP PLAC9 DCBLD2 SERPINE1 PODN WARS1 EHD1 CTSD TCEAL4 C1S PTGFR FOXO3 RGMB C1R RECK RANBP1 POC1A ITIH3 PLXNB1 STMN1 SERPING1 FHL2 LONP1 EPS8 COL5A1 KRT19 TWIST1 GAS1 ANKRD35 GPNMB ABL1 NTN4 TYMS SH3BGRL ODC1 GPR68 SNAI2 PORCN HPS5 NREP FLG HNRNPA2B1 LMNA TTPAL MCM7 IFNGR1 TACSTD2 LMNB2 RAC2 BIRC5 ANG ANLN CYBRD1 SRSF2 RACGAP1 C1orf198 RFTN2 MAP2K2 OMD AGTR1 MMP7 FLNB GGT5 TRIP13 GBP2 TUBB4B OLFML2A MXD4 FOXD1 FST CERS6 IGFBP3 MOK MOXD1 DKC1 DEPP1 MFGE8 UBASH3B SRPX SAT1 STON1 MARCKSL1 ABCA8 CARD10 RNASE4 NEXN LMBRD1 SPDL1 MCM6 TOMM40 BUB1 CTHRC1 MCM3 FBXO32 NME1 SCPEP1 CMTM8 KIF20A FRZB GPX1 ADIRF GATAD2A SLC46A3 TK1 TMEM140 MFAP4 SMS CALB2 CFLAR PFKP LEPR KCNT2 AOX1 TTK DCLK1 LEPROT IFITM3 IMP4 NUSAP1 VIT DHCR7 ACSL1 EYA1 HNRNPD EIF6 CADM3 FADS1 LSS PODXL HCFC1R1 TUBG1 TENT5B NEK7 TMEM200A TFPI AEBP1 FOXO1 GLIPR1 SH3D19 STAT2 EBNA1BP2 KCNK2 PHGDH ANGPT1 RCBTB2 MSMO1 ZFP36 COL8A2 ACTA2 CKS2 APCDD1L QPRT TMEM204 DNAJC9 HJURP FAM89A DCN UCK2 TPI1 RGCC NCAPG NEDD9 TRMT5 ZBTB16 CD14 CDC20 FCGRT TCEAL3 MELK CEP55 EFHD1 GPER1 LPXN PDXK WNT5A DDX10 EPHX1 KIF11 MCM4 TSPAN18 WDR4 HAS2 KLF9 UGDH ZFP36L2 ADRA1B FEN1 LUM PLAUR ID2 PTPRM PNP DSEL ZNF106 SFRP1 CPQ TMT1A PIMREG MGP SLC44A1 PLSCR4 SLC7A1 CHST7 FOXM1 COL8A1 FOXN3 LMCD1 GABBR2 SCRG1 IRS2 UBE2C SLC11A2 NHS AURKB ERP27 FXYD5 PLAT CCNB2 NCEH1 SVEP1 CXCL12 H2AJ HTRA1 LHFPL6 TBCK MAP1LC3A OPN3 SORBS2 CDCA5 FKBP5 RRAS DNMT1 SLC7A5 GADD45B RPS29 FMO2 SERPINF1 NNMT GINS2 ALPL GPD1L PPARG SOX11 NIBAN1 CEBPD CKAP4 PTGDS PTGER2 PCSK5 ALCAM ITGA10 APOE ADARB1 ITPRIP PRKCA BDNF COL12A1 GK5 SLC2A10 COPS8 GLIPR2 CTSK OSBPL5 SELENOP H4C3 COL7A1 COL11A1 UBE2T SLC25A23 SEL1L3 CKAP2 FBLN1 SGK1 C1QBP EXT1 CD24 CHLSN DDIT4L NINJ2 DPYSL3 FBLN2 CKS1B TPP1 F2R MMD SORT1 FBXO5 MME OPTN PRC1 FMO3 WASF3 MTHFD1L ARRDC2 IGF2 HPCAL1 CRYAB ALPK2 CSE1L CSRNP1 PIK3IP1 H2BC12 FBLN5 CD302 SPRY1 TSC22D3 KCTD5 ZMAT3 PON2 PLAAT4 PBK CORIN RCC2 CENPW FBN2 FOXQ1 TEX2 IL7R

Column: Supplementary_Data3.xlsx-25VS0-adj_P_valu_0_05-_logFC_1-The_list_of_DEGS_in_COs_cultured_for_25_days_with_calcified_medium
Caption: to normal osteoblasts, of which 120 DEGs were common to all time-points (Fig. 1B, **Tables SIII**)  The list of DEGS in COs cultured for 25 days with calcified medium
Genes (671): UBE2C TTK EWSR1 EYA1 MCM4 FHL2 RGS4 APOB CYBRD1 CIDEC DLGAP5 COL10A1 TNFRSF12A TNC PLD3 KLHL24 ANKRD35 GPER1 CLDN11 REPS2 SPARC EFHD2 FAM3C KCNT2 SERPING1 ABL1 CENPF TMEM200A TWIST1 HP CRIP1 APCDD1 SETMAR ALPL PDE1A TSPAN18 RRP7A LMNB2 EFR3A WASF3 AEBP1 RAC2 VEGFC CMTM4 ARHGAP24 KLF9 POSTN TRMT5 ENG CMTM3 LPL VEGFB ACTA2 DNMT1 CFD NPR3 CRABP2 ROR2 TM4SF1 TSC22D3 MMP7 CCN4 RECK ITIH3 CCDC3 SMAD3 ERP27 SCD5 FMO2 COL11A1 SYNJ2 SLC1A5 IGF2 SACK1D PTGFR SPRY1 TSPAN9 PTN PRRX2 CRYAB PODN SLC66A3 DPYSL3 KIF11 CDO1 HAS2 BDNF TPR CDCA5 CAMK2N1 CYGB FRZB STAT4 TPP1 FBLN2 PAFAH1B3 CD24 ADIRF TRIB2 HPS5 FKBP5 ADH1B TIMP4 HTRA1 LZTS1 TNS3 PPFIBP2 MXD4 CDCA4 RNASE4 IL7R ENPP4 RANBP3L CDCA8 TGFBR2 PCK2 PAM ACSL1 GABBR2 GABARAPL1 MCM2 COL7A1 STMN1 LARP6 TUBA1C SSH2 PRCP GPNMB AXL GBP2 BIRC5 GNS TCEAL1 H2BC5 CCDC34 NHS ZFP36L2 PDGFRB PIP MOK SEL1L3 FOXM1 H2AZ1 ANGPT1 SH2B3 TMEM119 POC1A STAT1 C1QBP SLC7A8 RENBP ADAMTS1 ANG CPQ ITGA10 TUBB4B TMEM204 ACACB CKS1B SPHK1 PRKD1 FASN SLC7A5 PDGFRA OPTN HIGD1A PTGES S100A16 NCAPG PRELP CFH NEXN DRAP1 COL5A1 MYO1D CMTM8 AHCY SRSF2 PHGDH ASPM GLMP ACSS2 CTNNB1 CEP55 TGFBR3 MYLIP CST3 THBS1 SFRP1 CD14 H2BC12 MFAP4 HOPX CCN6 FOS DKK1 KRT14 KCNK2 MCM6 FZD4 ATAD3A TFPI PROS1 ZCCHC24 CFLAR NME1 AIMP2 MTHFD1L FOXO1 PIMREG NRG1 CCNA2 EPS8 LAMA2 FAM89A PLAAT3 FOXD1 ARHGDIB RGS2 STAT5A CKAP2L JAM2 HSPB1 ST6GAL1 SELENOP FOXN3 H4C3 COL12A1 IL17D TMEM100 EIF4A2 SVEP1 SAC3D1 FAXDC2 RRAS QPRT RPS7 BCL6 ZMYM6 DCBLD2 NHLRC3 RAD51AP1 PRKCA FLG CD99L2 FTH1 PPARG OCIAD2 SYNCRIP KRTAP1-5 SHMT2 UCK2 NCAM2 C11orf87 LOX AOX1 ANLN ADCY3 SLC35F5 PDGFRL HNRNPD LEP OMD N4BP2L2 SMOC2 FLNB SERPINA3 ENDOD1 HEXB KCNS3 C1QTNF5 CTSK IFITM1 MT1X KRT7 PPP1R14B RRM1 PYCR1 BDKRB1 CPA4 TIPE3 GPC4 PAM16 ADH1A OLFML2A CTSH NEK7 OLFML2B TMEM178A IMPA2 RGMB RPS24 STON1 HNRNPA2B1 ENPP2 LDB2 ZMAT3 PMP22 RACGAP1 RFTN2 TPI1 SORT1 TUBB6 FBXO32 PCDH18 MCM10 CORIN SLC40A1 SAT1 GADD45B RPS6KA2 MT1M PITX1 IFI6 ZBTB16 RPS29 ODC1 EVA1A TXNIP TMEM158 APOD CCN5 VIT ALDH1A3 TCEAL3 HCFC1R1 TYMP NIBAN1 H2AC6 COLGALT2 HBEGF NEK2 PBK TEX2 STAT2 LUM ASNS UGDH IL6 CIRBP SLC2A10 SLC25A23 ABCC3 MOXD1 PTGDS MMD GSN CCNB2 FLNC ADGRG1 RFC4 FAP PLAC9 AFAP1L1 SPON1 RBM14 OSBPL10 DPT PCOLCE SPARCL1 NINJ2 MAN1C1 SOX11 OLFML3 TACSTD2 MIOS PDGFD ANKRD33 GPX3 C1R TUBB FMOD PAICS EFHD1 MFGE8 TRNP1 YPEL2 CCND2 RAB31 ADM ELN PRUNE2 TNFRSF11B MGP TRIP13 KLHL3 ITGB5 NQO1 S100A13 SCD CADM3 MTSS1 PLAAT4 MCM3 YARS1 AKR1C3 MARCKSL1 MME SLIT3 DHCR24 FBLN1 SCPEP1 KIF13B PLXDC2 NETO2 TUBA3D C1S GCHFR NTN4 CSRNP1 ID2 GPM6B CHST7 TK1 SH3BGRL TMTC1 RASD1 E2F7 USP53 NREP APCDD1L RCAN1 DCLK1 ALPK2 SMPDL3A SLC11A2 SH3D19 CBS SOD2 TBCK TUBB3 DDX39A HERC4 KRT19 TGFBI GREM1 CSRP1 FXYD5 NBL1 MATN3 QSOX1 SLC26A6 DDIT4L COL8A1 SERPINF1 IRS2 AURKB LEPR CTHRC1 OPN3 MDK ARL6IP5 LMNA CDH13 PRELID1 NFKBIA AURKA SHISA2 CEBPD FTSJ1 MAD2L1 C1QTNF1 AGTR1 GAPDH NR2F1 CHLSN PHLDA1 AKR1C2 COX7A1 ENPP5 CD302 ITPR1 GADD45A ALDH6A1 RERG FOSL1 SLC46A3 PORCN CDC45 CALCOCO2 DUSP23 EGR2 AKAP13 CDH11 MT1A PNP ADRA1B CYB5A HPCAL1 PTGER2 PDXK GINS2 SAA1 SPATA18 ADARB1 INSIG2 TOX2 GAS6 GLS ZMIZ1 STMN2 ZNF106 IFNGR1 PPP1R3C PTPRM FNDC1 TMBIM1 LHFPL6 BZW2 EIF5A DDIT4 RAP2A PIK3R1 ZDHHC9 PPP1R14A TYMS ZNF385B CENPW CERS6 TOMM40 ST3GAL5 EGFLAM PODXL TNFAIP3 ANGPTL4 KDSR H4C8 TCEAL4 CABLES1 SNRPB CTSB CENPN DNAJC9 OAF RHOBTB3 IER3 CCDC68 UBASH3B IGFBP6 PCLAF SLC7A1 TTPAL SPC24 SLC44A1 TMEM140 PLSCR4 MALL SMS SORBS2 GRN GPHRB ABCA8 CTSD PTTG1 DLX5 LEPROT FOXQ1 SRPX GPD1L IGFBP2 COMP MAOA SSBP2 TMT1A SNAI2 FEN1 KRT34 FMO3 CRLF1 THBS2 SLC44A2 FBN2 LPIN1 STOM F2R FAM107B PFKP EHD1 GAS1 DCTPP1 UGCG GPR68 NNMT ITGA1 FAM43A CXCL12 TBC1D2 PTGIS CARD10 GLT8D2 GLIPR1 RCBTB2 DCN FIGNL1 HMGN2 ISM1 HMOX1 NEDD9 ELL2 WNT5A RANBP1 CDCA3 KIF20A HAPLN1 CYP27A1 APOE PRC1 PLAUR MCM7 TUBA1A SLC38A4 EVI2A EIF4G1 FRMD6 EIF6 NGF NCEH1 CD44 CDC20 EBNA1BP2 PCSK5 RASA1 WARS1 LAYN CCL13 RGMA ABCA6 NFE2L2 DKC1 RPL29 FBXO5 FGFRL1 BUB1 FCGRT MRPL12 PSAT1 ISCU PLAT FBLN5 ANGPTL5 SRPX2 RGCC FOXO3 HSD11B1 IFI44L DEPP1 CDKN2B ARRDC2 TOP2A PIK3IP1 SDCBP LPXN LMCD1 SUSD2 IMPDH2 HMGA1 CENPM OSBPL5 UHRF1 LONP1 GBE1 COL8A2 ARHGEF6 ITPRIP EXT1 WDR18 MAMDC2 ECM2 NUDT1 RASL11B ZFP36

Column: Supplementary_Data12.xlsx-Sheet1-List_of_TF-miRNAs_regulatory_pairs
Caption: consisted of 754 miRNA-target pairs, 251 TFs and 60 target DEGs (Fig. 9A and **Table SXII**)  List of TF-miRNAs regulatory pairs
Genes (237): IFNB1 DDX5 MYF6 GRHL2 BMI1 RUNX2 GRHL3 PLK1 BRD4 CEBPA LIN28B RBBP5 SMAD3 FUS MXI1 SREBF2 MYOCD GATA3 CREB1 MAFB VDR REPIN1 PPARG HSF2 ELK3 REL ATF4 BCL2L2 E2F3 SMAD4 BMPR1A NR1H3 NFKB2 SMAD1 TNF MMP9 SIX1 MITF TP53 STAT1 PAX4 SREBF1 PBX2 BRCA1 FOS NCOR1 BMP6 LEF1 E2F7 ATOH8 JAG1 JUNB DDX6 MYC DTX1 MEIS1 MYB MAPK14 TFAP2A KDM1A PTEN MUC1 EGFR SOX2 FOSB ERG EZH2 KMT2A TAL1 TEAD1 ZBTB7A PITX2 NF1 PPARA FOXO3 IL6 BCR KLF8 CDKN2A NANOG SNAI1 BANP AGO2 EED ZEB2 BPIFA1 TCF4 HOXD10 FOXM1 ESR2 IFNG IL2 ETV5 STAT3 CDKN1A RUNX1T1 KAT2B FOXF2 HOXB7 HNF4A HDAC3 KLF5 SNAI2 NR1H4 CDX2 E2F2 REST RARA PRKCA MYF5 HES1 TCF7L2 IRF4 NKX2-5 HMGA1 F2 SP1 NR1H2 KLF2 MYOD1 HIF1A PKM TP73 RBPJ SRSF1 AKT2 RELB TNFSF12 RREB1 ZEB1 AR MNT MEF2A PBX1 CDK4 LIN28A JUN NOTCH1 NFE2L2 ESRRG PIM1 CAMP KLF9 EGR3 E2F1 CCND1 GFI1 TGFB1 FOXO1 FOSL1 ZFP42 TP63 CTNNB1 EPAS1 MYCN TH FOXP3 ITGB3 ZBTB16 HEY1 KLF3 SPRR2A IRF1 KLF4 CREBBP YAP1 YY1 BMP4 HOXA9 ESR1 EP300 PELP1 CEBPB EGR1 MYOG ELK1 BCL6 RUNX1 PRDM1 NFKB1 ARNT HDAC1 BRD2 BMPR1B SP7 STAT4 DNMT1 UBE2I SRC TRIM32 TWIST1 OGG1 NR5A2 NR0B2 IL1B EHMT2 BHLHE40 ETS2 TAF15 FOXA2 PSMD9 KDM5B NFIA PAX5 TLX1 JMJD1C ETS1 TLX3 DPF2 MBD2 IRF3 POU5F1 NOTCH3 RXRA AKT1 THRA MRTFA NFIB AHR GATA2 APEX1 HDAC4 SRF PCGF2 ASCL2 CBFB GATA4 TF MAX GATA1 HDAC2 RELA SUZ12 DNMT3B BRD7 SPI1 RPS6KA5

Column: Supplementary_Data1.xlsx-2VS0-adj_P_value_0_05-_logFC_1-List_of_DEGs_in_CVSMCs_cultured_for_2_days_in_calcified_medium
Caption: differentially expressed across all time-points, including 147 upregulated and 185 downregulated genes (Fig. 1A, **Tables SI**)  List of DEGs in CVSMCs cultured for 25 days in calcified medium
Genes (390): SH3BGRL OLFML3 CXCL6 BMP2 MCM5 NEK2 HEBP1 DDX10 PALLD COX17 PKD2 HACD1 LRIG1 ROR1 CDCA8 SHISA3 SLC6A4 DEPP1 HCFC1R1 CRISPLD2 PFKP ACVR2A EBPL ARHGEF3 APCDD1L LY96 CENPF SNAI2 TMEM119 RAD51AP1 TPX2 THBS1 FOSL1 SLC27A3 ADRA1B CD44 CYBRD1 TRIP13 DKK3 FZD8 ADH1A CDC45 TMEM43 CENPW LOXL4 SOST H2AZ1 ENO2 BUB1 SPC24 C1orf198 CDCA5 COL8A1 PLCXD3 IRS2 COL13A1 GAS1 GRB14 GSTM1 CEP55 ZNF106 CCN4 GLRX TPP1 CSTF3 PLAAT4 HSPB2 PODXL TFPI2 FAM107A ARHGDIB IFI44L COX7A1 SEMA3A DDIT4 NUPR1 KIF20B HSD11B1 LUM RCAN1 CYP2S1 TXNIP PPP1R15A PCLAF FZD4 CTSL ABCA8 COL22A1 SLC7A1 RGCC TOP2A FST LMO2 NT5E STARD5 SRPX2 MMP23B ID2 GINS2 DEPDC1 TYMS DUSP23 CIRBP SUSD2 PPIC CLDN11 STIL MCM6 EPHB6 KRT7 OIP5 GCNT1 CCNF RPA3 MEX3B EXOSC9 CLIP3 NEO1 DIRAS3 FOXO1 CXCL8 POC1A H4C3 MGST1 PROS1 MXD4 PCNA EDN1 SERPINE1 SEPTIN11 NUDT1 PRSS23 FSTL3 CFH OSR1 HSPB6 TAGLN COL4A1 TEX2 CDCA4 TUBB3 NDC80 TTK DDAH1 PRSS3 UHRF1 HMMR PHLDA1 RAB27B FBLN1 LMNB2 MTSS1 AKR1C3 UBE2T NIBAN1 DEPTOR CCNB1 MCM3 TRMT5 BTG3 IL1B PRDM8 IFITM3 BDKRB1 FBXO5 ASPM SGCG SKA1 ADARB1 CD34 STC1 IL33 CTHRC1 ABCA6 LMCD1 PDE1A CITED2 DAPK1 CDC42EP5 CACYBP CENPM IGFBP5 RND3 CDH6 IER3 NSG1 BCL2L1 LAMA2 FOXD1 CDKN3 PRRX2 SH3KBP1 KIF20A RAB11FIP1 ACTA2 AURKA TMT1A CKAP2L PGM1 CREB3L2 RFC4 GPNMB KIF2C FHL1 OPTN NPTX1 ABCC3 TCEAL3 MCM2 MT1M SULF1 CD24 GK APOD PLEK2 PIMREG PDE7B RPL39L TGFBI TM4SF1 TST NCEH1 AKR1C2 HS3ST3A1 SLC3A2 FOXM1 FNDC1 DCBLD2 FBLN5 CLIC3 CENPN E2F7 RPS6KA2 CCN2 GABBR2 ITGA10 MCM7 GCHFR PLAU GSTM2 CCNB2 ASS1 CRYAB TACC3 ANXA10 SPRY1 FBXO32 PRUNE2 PLSCR4 CNN2 PPP1CB S100A4 CYP1B1 FEN1 SLC7A11 SPHK1 CXCL1 BEX1 MGARP CCND1 ERRFI1 NCAPG CD14 FKBP5 ADM SMS MELK MMP16 CKAP2 C1QTNF5 GSN PDGFD SVEP1 CCL2 PDGFRB SLC7A5 PTN SLC14A1 TSC22D3 NRIP3 RASL11B NTM CEBPB PAQR4 HPS5 CHSY1 PLK4 LMO3 STAT2 GSTT1 PRC1 AURKB NKD2 CTSK MID1 CKS1B SORT1 MMP10 CDCP1 PPP1R14A GAS6 SCNN1A DCN PTGDS KIF23 CDCA7 CCNA2 NUSAP1 CBS CDC20 ODC1 IL13RA2 MT1X CENPK AOX1 BDNF MAD2L1 MGP OXTR PPP1R3C RRM1 LIMS2 WLS NR2F1 INMT CDCA3 H2BC12 HMGA1 RPS29 ZWINT ITGAV SLC2A5 SHROOM3 MYL9 CD55 SLC40A1 ECT2 CDK1 PAPPA BIRC5 DLGAP5 GLS ALPK2 LPXN DACT1 PLIN2 RNASEH2A ADGRG1 STMN1 ANLN SPC25 RACGAP1 ZBTB16 VGLL3 PTX3 EPAS1 ALDH1A3 KDELR3 ANKRD1 RARRES1 HEY2 GALNT12 NPTX2 ITGA2 LXN UBE2C ALCAM PBK HMGN2 ANGPTL4 SEC14L1 SLC2A10 CROT KPNA2 QPRT KIF11 COXFA4L2 RAMP1 DNAJC9 ELL2 MCM10 IRAK3 HMGB2 MMP1 ECM2 MAOA TK1 HJURP TCEAL4 PTTG1
